Paper: PMC13578748
Source: Rummagene, which extracts columns of genes from supplementary tables. Genes are given as human symbols even where the study used another organism, and not in the table's order.

Column: 41467_2026_76744_MOESM4_ESM.xlsx-Figure_5D-Figure_5D
Genes (20): SERPINA1 CCL2 TMSB10 CD44 PDK4 BDKRB2 CXCL8 ANXA2 F3 SPP1 CSF1 CD36 RGS4 TGFB2 LAMC2 IL11 ICAM1 SDC1 CTSL SERPING1

Column: 41467_2026_76744_MOESM4_ESM.xlsx-Figure_5E-Figure_5E
Genes (1200): SERPINI2 MEP1B TGFB3 STRA6 CELA3A MAOB CD44 FBN2 GPNMB ADAP2 EFEMP1 DNASE1L3 GBP2 AREG KLHL6 FGF7 PCSK1 TGFA LTB CILP PLA2G4A SEMA3G ONECUT2 F2RL3 C6orf58 ARL4C NID2 PTPRC LAMC2 HSPH1 CORO1C SLC2A1 PMP22 PCK1 CELA2B RNASE6 VNN1 IGFBP6 APCDD1 S100A8 CLEC1A KRT23 GEM EGLN3 LIPH IFI44 SDS ERG PRICKLE1 MYO1G RHOJ F2RL1 TNFRSF1B IL10 PI15 TGFBR3 TMPRSS2 NOTCH2 HLA-DRB5 TIMP3 ARRDC3 SLC1A3 RASD1 SLC17A6 SOCS2 KDR COMP SORL1 CMKLR1 CPA1 RARRES2 HAS2 TPM2 NINJ1 FSTL1 CD38 FOSL1 TMEM154 ANKRD30B SRPX RNASE1 CCBE1 TNFAIP3 TFPI2 CTHRC1 CTSK CD68 GNG11 IRF8 CXCL17 TFEC SPOCK1 ASCL1 FSTL3 ERP27 MICAL2 HS3ST2 TM4SF18 P4HA3 BACH2 ISLR RARRES1 CSF1R ITGA1 TPM4 SPP1 ATP6V0D2 CAPN13 ANLN PCP4 CITED2 UACA ECM1 MT2A LY86 REG1A SLC14A1 HMCN1 CLVS2 SAMSN1 CD180 BDKRB1 KIT DNAJC5B DOK3 MEF2C VAT1L COL6A1 NFKBIA IER3 HCLS1 BCHE IGSF6 ACTA2 OAS2 MYC FLI1 GATM DHRS2 RGCC GATA1 CD86 REG1B MMP9 PROM1 HEYL MASP1 AKAP7 LAD1 COL4A1 NGFR SUSD3 THSD7A TLL1 ARHGAP15 CLEC7A NCKAP1L IGSF1 PPP1R3C STK17B LPL S100A11 ODC1 DNAJB9 RAC2 ANXA10 ZEB2 ADORA3 CASP1 SH3PXD2B LTC4S COL4A2 APOD CDKN1A ZNF165 LAMA2 VIM PHGR1 DHRS9 CELA3B CPVL PDGFRB IL33R LGALS3 TMSB10 CALCB PLA2G1B TOP2A STOM SLC4A4 BDKRB2 DUSP2 CCR1 CD22 MMP7 SERPINA3 DPT SLC3A1 ZFP36 GCSAML LMCD1 IGFBP7 OLFML2B RAB27B EVI2A FGF2 HTRA3 PRSS3 COL1A1 PIK3R6 JAG1 PLEKHO2 CHRDL1 TPST2 PIK3R5 MT1F DUOXA2 IFI27 DHRS3 CALB2 GPR84 MEST SLC11A1 WIPI1 ADAMTS4 CALU PLXDC2 CD300A AEBP1 RUNX1 TNFRSF10D EMP1 HHLA2 SERPING1 PEG10 KANK4 TREM1 PPP1R1B CRISPLD2 SCD5 GNB4 NID1 VWF KITLG CD9 AKR1C3 MMP10 HPX LAPTM5 PTX3 LAMC3 FGFBP1 DAB2 CSF1 TUBB6 UPK1B TUBB1 MBOAT4 SFRP2 IL1RN LTBP1 PTPRR DUSP6 CCNB1 CDH3 CDHR3 PHLDA1 IL13RA2 TXNIP TCN1 INSIG1 SYCN BTG2 IFI30 CES1 CDH5 COL18A1 CAPG PI3 RAB31 PNP MT1E PRKCB CHI3L1 HCK HK1 ESAM UBQLNL SLAMF9 HMGCS2 S1PR3 HAVCR2 EDNRA ANO1 CD36 STK17A ITGAX BCL2A1 BMX FUT3 ADAM12 TXNRD1 BMP8A ZNF331 SLC2A3 NPTX1 ARL14 GFI1B GADD45B AZGP1 KRT18 TMEM45B TMC8 NR4A1 WNT5A ITGA2 CLDN1 CTSC CYP27A1 APLNR BST2 PILRA DHCR24 CD84 PDGFB ID3 HMGA1 ABCC4 PNLIPRP2 FAS GHSR CXCL1 LUM MT1X BAALC KLK1 CHST15 ANXA1 TF CDX2 RASD2 PIK3CG GRAMD4 CD248 ARHGAP25 CDH11 CD74 UGDH CD34 PFKFB3 MGST1 CLPS PTGS2 PTGIS CLDN4 NR0B1 NDRG1 GSTA2 SST GATA2 COL1A2 MS4A2 SLCO2A1 CCL7 SIRPA HSD17B2 PLXDC1 OPRK1 FLRT2 IFIT3 ALOX5AP HEY1 S100A14 LPCAT2 ADAMTS9 RRAD ITGA5 AMIGO2 MMP19 ARRDC4 HTRA1 OLFML2A CNR1 CD300LB DNAJB1 PAMR1 CLEC2B FCER1G LSP1 TLR4 IL1A CRP P2RX1 FFAR4 CNGA1 PTP4A3 PPY STC1 ANO3 NEDD9 COL12A1 KRT80 NEK6 KLK10 TNS1 S100A4 COL10A1 CCNB2 TSPAN15 SLC1A5 MOB3B VTCN1 DRC9 ANXA3 TGFB2 DLC1 ADAMTS1 KLHL41 TEK FRMD6 KRT19 CLEC4E SRL CP APOE GPC3 BIRC3 HPGDS GJA1 RASGRP3 EMCN PPARGC1A PALMD PRELP SLIT3 DDIT4 SIGLEC12 RIPK2 CTRB1 SLC18A2 PLAUR CREB5 TDO2 LCP2 PLS3 NRP2 NR4A2 AMBP SLC7A7 CEL RND3 CD300LF GIMAP8 C1QB ARC FGL1 NTS MGP NOTCH3 EPS8 EGR4 TMEM204 LAMB1 ALOX5 CPA4 CRYBA2 MRC2 GREM2 FPR1 MMRN2 PYY SRPX2 TPSAB1 NDRG2 TGM2 PDIA2 LOXL2 S100A10 F5 ARHGAP31 NEURL3 S100A16 SRGN GHRL GRAP MLPH IFITM2 ADAMDEC1 ACVRL1 UCP2 CCNA1 CXCL12 CTSH LYZ SLC43A3 ANGPT2 RHCG SLC22A2 TRAF1 CAV2 GLA GSTA1 CXCL8 CD14 TNC FGA CALCR C3AR1 RCAN1 SFRP1 CEMIP IKZF3 IRF1 TMEM37 TBXAS1 NR5A2 GIMAP4 KLHL4 PTGES FIBIN GAPT ASB9 GBP4 HHEX SNAI2 RND1 HBEGF CX3CL1 AADAC SLC25A34 KRTAP4-12 CLDN10 CDH6 ALDH1A3 SMIM3 CA12 GPR34 IL17C CD83 ITGB3 CIART ELMO1 CD93 PTPRE BAG3 PLAT MTHFD2 HPGD COXFA4L3 SHCBP1 CPB1 GP2 PCDH7 SERPINF1 CD53 SLC7A11 COL5A1 FHL2 SELPLG UPP1 NCEH1 SPINT1 TM4SF1 RAB34 CD48 CD69 PRSS8 TSPAN8 SERINC2 LRRC8C CEACAM7 TACSTD2 PCOLCE RBP4 HLA-DRA CADM1 LGALS1 SAT1 NCF2 KRT8 LIPG CALD1 SLPI LEPR ANXA4 G0S2 AGT RGS4 FILIP1L SLC16A1 PLVAP CXCL3 LRRC25 HS3ST1 PLAU IL18 IL6 KCNE4 F2R CA4 LOXL4 S100A6 PECAM1 GJB2 COL15A1 PNLIPRP1 CREB3L3 RGS2 BTK SPON2 PALLD INHBA VCAM1 CD4 ECSCR AKR1C2 GPRC5A NAMPT CHN2 BGN OLFM4 OLR1 GPR50 PDGFRA GFPT2 GABRA2 LMO3 PTPRB SEMA7A APOL1 DCN GPRC5B BMP1 BICC1 PRSS23 ITM2A MXRA5 TIMP1 CTRC CALB1 SLC34A2 GPR4 ARHGDIB CA9 MYO1F GLUL SLC12A2 RUNX3 IL7R TAGLN RASL12 PRDM1 CDKN2B PDK4 SDC4 UGT2B4 SHC4 SULF1 MMP3 LHFPL2 TCF4 FBLN1 HSPA6 THBS4 ST6GAL1 CELA2A AMY2A SLC6A19 ADH6 IL33 ARHGEF6 SGK1 MS4A6A IFIT2 RNASE7 CCL20 MRC1 C11orf96 MERTK ITGB7 VAV1 SLAMF8 STAP1 SLCO2B1 LGALS4 DNAJC22 SPINK1 MUC13 ABCC8 GAD2 GJA4 CXCL5 CTSS HLA-DMB ZC3H12A SYT8 C1QA FLT1 TMEM236 HSPB8 LILRB4 KRT6B CD300C ANXA2 KYNU ACSL5 ANGPTL2 PPP1R15A ATP1B3 SERPINA4 MEDAG CYBB CSF3 HSPA5 SPON1 WWTR1 LRRC32 CD163L1 IGFBP4 NCF4 EGR2 ARG2 LCP1 SYTL3 RHOC CD24 THBS2 DERL3 MPEG1 TNFSF15 LAMA4 HSPA1A RELN HERPUD1 ANTXR1 SMAD3 HLA-DQA1 RNASET2 PLIN2 TESPA1 TREM2 CD33 TMEM200A AHNAK SLC37A2 CD52 MCAM TNFSF10 C1R C1orf162 PTGDS ATP10B MS4A14 CYP17A1 FCGR3A GBP1 MYOM1 CRABP2 MUC3A TFPI CXCL2 DOK5 NPFFR2 SIGLEC10 CFH SPHK1 PTPN7 PODXL LRP1 ADAM8 VCAN CYTH4 GAD1 EGR3 SCNN1A EDN3 TYRP1 TAC1 HEPACAM2 CYTIP TIE1 BCL6B IFITM3 PIGR TMEM119 CHODL PPP1R16B MMP1 C1S TMPRSS4 MSC WEE1 CYP3A5 PAPPA2 FGF19 ANPEP COL6A2 DUOX2 LTBP2 SLC22A3 ERRFI1 SERPINB2 COL6A3 ASPN IL11 PLA2G7 TBX3 AXL SFRP4 PBK PDE1A NMB AQP1 INPP5D CPA3 APOC1 KIF20A IL17RB DYSF ALB EPAS1 REG3A OLFML3 CLEC5A F3 CALCA S1PR1 DOCK2 SERPINA1 IL24 MCHR1 SCD CYP19A1 ADAMTS14 MMP2 ID1 LPXN MMP12 LAT IGFBP1 SLC2A2 CTSD EBF1 CCDC102B TGFBI GPR65 ADAM28 P3H2 RSAD2 BCAT1 ITGA11 IGFBP5 MFGE8 HSP90B1 TYMP PTAFR FBXO32 EDN1 SPARCL1 IAPP NFKBIZ APOLD1 HSD11B1 C3 LOX SOD2 INS HYOU1 DNAJA4 SASH3 A2M HIF1A AQP3 COXFA4L2 MT1G ADM APCS BNC2 CXCR4 NQO1 GPX8 TMEM26 NPTX2 S100A9 TPPP3 CLEC14A WDFY4 GPX2 NPY C6 TMPRSS3 PGF FLNA POSTN HSPB1 SLC6A8 PLEK OLFML1 GPM6A ITGAM CEACAM6 MYLK SPN KRT7 SERPINH1 KCNJ15 ENC1 SPRR2A VSTM4 ALAS2 FPR3 EFNA1 TRIB3 GPR176 SPTSSB MKNK2 PMEPA1 ADAMTS12 KRTAP2-3 SDC1 CD163 NELL2 ZNF521 GABRA1 IGFBP3 FGL2 AFAP1L1 ADH1C TYROBP ACE2 LAMP5 APOBEC2 SLC19A3 NCOA7 CHST4 ETS2 COL3A1 FGR PNLIP TNFAIP6 CPA2 CFB CXCL6 PTGR1 DIRAS3 IL32 MET LPAR6 SCRG1 TFF1 ITGB2 CDC42EP1 COL5A2 TGFBR2 FKBP10 SLCO4A1 CARTPT CSRP2 ID2 DIO2 C7 RHOH CRYAB CHRNA3 GPR183 CSF3R DLK1 TINAGL1 EDNRB DEFB1 PDE4B SIGLEC6 PON3 BMP5 NUAK2 MYCT1 ICAM1 RAI14 CHAC1 IFI44L CRLF1 CCND1 TIAM2 IL1B SLAMF7 COL7A1 EHD2 C5AR1 CTSB LCN2 NPPB CYBRD1 PTGS1 HMOX1 RGS13 TNFAIP8 SRXN1 AGR2 ESM1 ATF3 SUSD2 VSIG4 CLIC2 LXN ADRB2 HLA-DMA PAPPA THBS1 CCL2 HLA-DQB1 LDHB AKR1B10 NPL ABCC3 GCNT3 PLOD1 FRZB FABP3 NT5E FABP4 MKI67 CLIC4 NNMT ZNF366 FN1 SOX18 SPARC DKK3 CDH13 CFTR LY6E PRG4 MS4A7 CCL8 DDIT3 FBN1 TPM1 RCN3 CAV1 CD37 STAB1 EDN2 MS4A4A CTSG EFNB2 AKAP12 FCGR2A CTSL FCER1A P2RY6 CSF2RB KRT17 CNN3 FNDC9 PAG1 CCR9 ZFP36L1 CTRB2 STEAP4 TRPV6 RGS16 IFITM1 KLF6 ENPEP NRP1 ALDOB MMP11 HKDC1 TSLP CXCL11 VASN MUC1 C4BPA NPR3 VTN NEFM GDF15 LIF FGB LAMA3 CYYR1 ANGPTL4 GALNT6 ACKR3 IFNGR2 CYP1B1 VNN2 ROBO4 PIK3AP1 GIMAP6 SCARA3 IFI16 PDZK1IP1 DLL4 NKX2-3 CA2 SNAI1 PLTP CYSLTR1 AKR1C1 CYP1A1 EVI2B ELF3 HABP2 SLA COL8A1 AGR3 SERPINA6 GREM1 ANO6 FGG MFAP4 TDRD6 CGA RGS1 ABI3 CLDN2 PCDH18 KLF5 CLDN5 PXDN THY1 CPM PDIA4 LRRTM3 PENK PDLIM3 ACP5 REG3G CTSE CYP26A1 SOX4 GABRG2 PDPN SERPINE1 PDGFD HGF PSG4 PCDH12 GLT8D2 HEG1 ABCA1 SULF2 PLCE1 NREP CASR SERPINA5 RNF186 TSPAN1 SLITRK6 F2RL2 BIRC5 CTSV CTRL TMC5 ENG CYGB ANXA13 FCGR2B ECEL1 SIGLEC8 GSN THBD CYP26B1 S1PR5 ITGB6 TNFAIP2 ENTPD3 MSN PID1 SERTM1 TRIB2 CALCRL BPIFC MCTP1 SUCNR1 LIPA TNFRSF11B NPAS4 GGT5 LITAF CCL28 HDC SLC6A14 C1QC HILPDA LAMB3 NR1H4 ERVFRD-1 CFI BIN2 CD109 ITPRIP SLC6A6 RHPN2 HADH ACSL1 MSR1 TPSB2 FMOD
